Paper: PMC6570763
Source: Rummagene, which extracts columns of genes from supplementary tables. Genes are given as human symbols even where the study used another organism, and not in the table's order.

Column: 42003_2019_460_MOESM4_ESM.xlsx-Supplementary_Data_1-Symbol
Caption: The genes corresponding to all eSNVs having a single outlier (Supplementary Fig. 3, Supplementary D**ata**)  Supplementary Data
Genes (2420): AAAS, AACS, AAGAB, AAK1, AAR2, AARS1, AASS, ABCB10, ABCC1, ABCD3, ABCE1, ABCF1, ABCG1, ABHD16A, ABHD6, ABI1, ABRAXAS2, ABTB1, ABTB2, ACAA2, ACAD10, ACAD9, ACADL, ACADM, ACADS, ACAT2, ACBD5, ACCS, ACO2, ACOX1, ACP6, ACSF2, ACSL3, ACSM3, ACTA1, ACTL6A, ACTN1, ACTN4, ACTR10, ACTR1A, ACTR1B, ACVR1, ACY3, ACYP2, ADAM17, ADAMTS1, ADAMTS10, ADCY7, ADD1, ADGRE5, ADGRG6, ADGRL1, ADGRL2, ADI1, ADIPOR2, ADISSP, ADORA1, ADPGK, ADSS1, AEBP1, AEBP2, AFAP1, AFF1, AFG3L2, AFTPH, AGA, AGFG1, AGL, AGPAT1, AHCTF1, AHCYL1, AKAP10, AKAP8, AKT1, AKT1S1, AKT2, AKT3, ALDH16A1, ALDH1A3, ALDH2, ALDH3B1, ALG1, ALG14, ALG9, ALKBH6, ALS2, ALS2CL, AMDHD2, AMZ2, ANAPC5, ANGPTL4, ANKH, ANKLE2, ANKMY2, ANKRD11, ANKRD27, ANKRD52, ANKS1A, ANO1, ANO6, ANXA4, ANXA5, ANXA6, AP1AR, AP1B1, AP1M2, AP1S3, AP2A1, AP4B1, AP5M1, APC, APIP, APLP1, APOBEC1, APOE, APP, AQR, ARAP2, ARCN1, ARF1, ARF3, ARF6, ARFGAP1, ARFGAP2, ARFIP1, ARFIP2, ARHGAP1, ARHGAP10, ARHGAP11A, ARHGAP12, ARHGAP19, ARHGAP21, ARHGAP27, ARHGAP35, ARHGAP44, ARHGAP5, ARHGDIB, ARHGDIG, ARHGEF11, ARHGEF12, ARHGEF18, ARHGEF2, ARHGEF5, ARID1B, ARID4A, ARIH1, ARL15, ARL3, ARL4C, ARL5A, ARL6IP6, ARL8A, ARNT, AS3MT, ASAP2, ASCC2, ASF1B, ASH1L, ASL, ASNS, ATAD1, ATAD2, ATAT1, ATF5, ATF6, ATF6B, ATF7IP, ATG16L1, ATG2A, ATG3, ATG4D, ATL3, ATMIN, ATP10B, ATP11B, ATP1A1, ATP1A2, ATP23, ATP2C1, ATP5MC2, ATP5MF, ATP5MJ, ATP5PO, ATP6V1C2, ATP6V1D, ATP8A1, ATP8B1, ATP8B2, ATP9B, ATRIP, ATRN, ATXN3, ATXN7, ATXN7L3, AURKA, AURKB, AUTS2, AXIN1, B2M, B3GALT5, B3GNT2, B4GALNT1, B4GALT3, B4GALT4, B4GAT1, B9D1, BABAM2, BAD, BAG2, BAG3, BAG5, BAG6, BAIAP2L1, BASP1, BBS9, BBX, BCAR1, BCAR3, BCAS2, BCHE, BCL2L11, BCL2L13, BCL2L2, BCL3, BCL7A, BCLAF1, BFAR, BHLHE40, BICDL2, BID, BIN1, BLNK, BLOC1S2, BLVRA, BLZF1, BMPR2, BMS1, BOC, BOD1, BORCS7, BPHL, BRAP, BRD2, BRD8, BRF1, BRI3BP, BRIX1, BRMS1, BTBD6, BUD23, BZW2, C11orf24, C11orf52, C14orf119, C16orf90, C18orf54, C19orf12, C19orf53, C1GALT1, C1QTNF1, C1QTNF5, C1orf146, C1orf198, C1orf21, C1orf226, C1orf52, C1orf53, C2CD2L, C2CD5, C5orf22, C5orf24, C6orf136, C6orf89, C7orf25, CA12, CACFD1, CACUL1, CACYBP, CADPS2, CALCOCO1, CALR, CAMK1, CAMK2G, CANT1, CAPN1, CAPN15, CAPNS1, CAPRIN1, CAPZA1, CAPZA2, CARM1, CASKIN2, CASP2, CASP6, CASP8, CAT, CAVIN2, CAVIN3, CBFA2T2, CBX1, CBX5, CC2D1A, CCDC117, CCDC134, CCDC186, CCDC191, CCDC28A, CCDC43, CCDC59, CCDC61, CCDC86, CCDC9, CCDC90B, CCNDBP1, CCNF, CCNG1, CCNK, CCNQ, CCNY, CCS, CCT4, CCT6A, CD200, CD276, CD300C, CD44, CD47, CD74, CDC123, CDC16, CDC23, CDC25A, CDC37, CDC42BPG, CDC42EP3, CDC50B, CDCA4, CDCA7L, CDH1, CDK10, CDK13, CDK5RAP3, CDKN1A, CDKN1B, CDKN2D, CDR2L, CDV3, CEBPA, CELSR2, CENPB, CENPC, CENPQ, CEP120, CEP131, CEP170B, CEP192, CEP290, CEP55, CEP68, CEP78, CEP89, CEPT1, CERS5, CERT1, CFAP298, CFAP68, CGN, CHAD, CHAMP1, CHCHD2, CHCHD4, CHCHD5, CHCHD6, CHD1, CHD2, CHD3, CHD8, CHFR, CHI3L1, CHKA, CHMP1A, CHRM1, CHST2, CHSY1, CHURC1, CIAO1, CIAO2A, CIB2, CIDEA, CILP, CIPC, CITED2, CKB, CLIC1, CLINT1, CLIP1, CLIP2, CLK1, CLK2, CLMN, CLN3, CLN5, CLOCK, CLPP, CLPX, CLYBL, CMAS, CMC2, CMSS1, CNBP, CNEP1R1, CNIH2, CNIH4, CNPY3, COA8, COBLL1, COG2, COG6, COL11A2, COL1A1, COL3A1, COL5A2, COL6A3, COL7A1, COL8A1, COL9A1, COMMD10, COMMD2, COMMD7, COP1, COPA, COPB1, COPS8, COPZ1, COPZ2, COQ10B, CORO1A, COX10, COX15, COX20, COX7A2L, CPE, CPEB4, CPNE8, CPSF2, CPSF3, CPSF6, CPT1A, CPXM1, CRABP2, CRACDL, CREB3L2, CREB3L4, CREBBP, CREBZF, CRIM1, CRIPT, CRK, CRLF2, CRNKL1, CSF1R, CSGALNACT2, CSN3, CSNK1A1, CSNK1D, CSNK1G1, CSNK1G3, CSNK2B, CSPG5, CSRP1, CSRP2, CST3, CSTF1, CSTF2T, CSTF3, CSTPP1, CTBP2, CTDNEP1, CTDSP2, CTDSPL2, CTNND1, CTSD, CTSF, CTSH, CTSS, CTSV, CTTNBP2NL, CTU2, CUTC, CWC22, CWF19L1, CXADR, CXCL12, CXCL14, CXXC5, CYB561A3, CYFIP1, CYGB, CYP20A1, CYP4F3, CYP51A1, CYTH2, CYTL1, DAAM1, DAPK1, DAXX, DAZAP2, DBNL, DCAF1, DCAF11, DCAF13, DCAF15, DCAF5, DCAF6, DCAF8, DCBLD2, DCP2, DCTD, DCTN4, DCTN6, DDAH2, DDB1, DDB2, DDR1, DDX1, DDX18, DDX19A, DDX20, DDX39A, DDX41, DDX46, DDX54, DDX6, DECR2, DEDD, DEF8, DEGS1, DEK, DENND10, DEPTOR, DERA, DESI2, DGKD, DHCR7, DHPS, DHRS1, DHRS4, DHX16, DHX30, DHX33, DHX34, DHX36, DHX58, DHX9, DIABLO, DIAPH1, DIXDC1, DLAT, DLGAP1, DLGAP4, DLGAP5, DLL1, DMTN, DMWD, DNAAF2, DNAAF9, DNAJB1, DNAJC22, DNAJC5, DNAJC7, DNM2, DNMBP, DNMT1, DNPEP, DOCK6, DOCK8, DOCK9, DOLPP1, DOP1A, DPAGT1, DPF2, DPH1, DPH7, DPP3, DPP8, DPT, DPY19L1, DR1, DRAP1, DRG1, DROSHA, DSC2, DSEL, DSG2, DSP, DTD2, DTX3, DTX4, DUOX1, DUOXA1, DUSP11, DUSP12, DUSP4, DVL2, DYNC2I1, DYNC2LI1, E2F1, E2F6, E4F1, EAPP, ECHDC1, ECHS1, ECI2, ECM1, ECRG4, ECSIT, EDEM1, EDEM3, EED, EEF1E1, EEF1G, EEF2KMT, EFEMP2, EFS, EFTUD2, EGFR, EGLN1, EHD1, EHD2, EHD3, EHD4, EHF, EHMT1, EIF2A, EIF2B1, EIF3E, EIF3G, EIF3K, EIF3M, EIF4A3, EIF4E2, EIF4H, EIF5A, EIF6, ELAC2, ELF2, ELMOD2, ELOF1, EMC10, EMC2, EME2, EMID1, EML2, EML5, EMP1, ENAH, ENC1, ENPP5, ENSA, EP300, EPAS1, EPB41L1, EPB41L4A, EPC1, EPC2, EPG5, EPN2, EPN3, EPS8, ERBB2, ERC1, ERCC5, ERCC6L2, ERI2, ERLIN1, ERP29, ESYT1, ESYT2, ETNK1, ETS1, ETV1, ETV3, ETV6, EVC, EVC2, EXOC1, EXOC2, EXOC4, EXOC5, EXOC7, EXOC8, EXT1, EYA2, F11R, FADS1, FADS2, FADS6, FAIM2, FAM111A, FAM133B, FAM149B1, FAM168B, FAM174B, FAM193A, FAM204A, FAM234A, FAM234B, FAM53C, FAM89A, FAM89B, FANCA, FARP1, FARSA, FARSB, FAU, FBF1, FBL, FBXL12, FBXL14, FBXL19, FBXL20, FBXL5, FBXO21, FBXO3, FBXW2, FBXW7, FBXW8, FBXW9, FCGR2B, FCGRT, FDX1, FEM1B, FGD2, FGFR1OP2, FH, FHDC1, FHIP1A, FHIP1B, FHIP2A, FHIP2B, FIBP, FKBP11, FKBP3, FKBP4, FLII, FLNB, FLOT1, FMNL2, FNDC3A, FNDC3B, FNTB, FOSL2, FOXA3, FOXM1, FPGT, FRMD6, FRMD8, FRRS1, FRY, FSAF1, FTL, FUOM, FUZ, FXN, FXYD3, FZD1, FZD2, FZD5, FZD6, FZD7, G0S2, G3BP1, G6PC3, GAA, GABARAP, GABPA, GABRP, GADD45GIP1, GAK, GALNT10, GALNT2, GAPVD1, GARRE1, GART, GAS2L1, GATA3, GBA1, GBE1, GBF1, GBP2, GBP4, GCDH, GCN1, GCNT1, GCSH, GDAP2, GDE1, GET1, GFPT1, GGA3, GHR, GID4, GINM1, GIPC1, GIT2, GLG1, GLMN, GLO1, GLUL, GLYR1, GMCL1, GMDS, GMFB, GNA13, GNA14, GNAL, GNAQ, GNG2, GNL1, GNPAT, GNS, GOLGA3, GOLGA5, GOLPH3L, GOLT1B, GOT1, GOT2, GPALPP1, GPANK1, GPATCH4, GPATCH8, GPCPD1, GPD1, GPHN, GPI, GPR107, GPR180, GPRC5C, GPS2, GPX2, GPX8, GRAMD1A, GRAMD1B, GRAMD4, GRB2, GRB7, GRHL1, GRHL2, GRK2, GRK6, GRN, GRPEL2, GRWD1, GSR, GSTM1, GSTM5, GSTZ1, GTF2A1, GTF2E2, GTF2F1, GTF2F2, GTF2H3, GTF2H4, GTF2H5, GTF2I, GTF2IRD1, GTF3A, GTF3C1, GTPBP2, GTPBP6, GTSE1, GUSB, GXYLT1, H2AC25, H2AZ2, HABP4, HACD3, HADH, HAP1, HAT1, HAUS1, HAUS2, HAUS3, HAUS5, HBEGF, HCFC1R1, HDAC10, HDAC4, HDAC5, HDGF, HDHD5, HEATR3, HEBP1, HECA, HEMK2, HERC1, HERC2, HERPUD2, HEXB, HEXIM1, HEY1, HIF1A, HIF1AN, HIKESHI, HIP1R, HIPK1, HIPK3, HIRIP3, HLA-A, HLA-DMA, HLA-DQA1, HLA-DQB1, HLA-DRA, HLA-DRB5, HLA-E, HM13, HMBS, HMGCR, HMGN1, HMGXB3, HMMR, HNRNPA0, HNRNPA2B1, HNRNPC, HNRNPF, HNRNPK, HNRNPL, HNRNPU, HPN, HPS1, HR, HS1BP3, HS2ST1, HS3ST3A1, HS3ST3B1, HSD17B11, HSD17B12, HSP90AB1, HSP90B1, HSPA2, HSPE1, HTT, HUNK, HYOU1, IAH1, IBTK, ICA1, IDH3B, IER3, IFI44, IFIH1, IFNAR1, IFNGR1, IFT38, IFT81, IGFBP3, IGFBP4, IGSF3, IGSF8, IGSF9, IL17RE, IL1B, IL36R, IL4R, IL6ST, ILF2, ILF3, ILRUN, IMPA1, IMPA2, INAFM1, INF2, ING2, INO80, INPP1, INPP5F, INSIG2, INSR, INTS14, INTS3, IPO5, IPO8, IPO9, IQGAP3, IQSEC1, IRAK2, IRAK4, IRF2, IRF2BP1, IRF2BP2, IRF2BPL, IRF3, IRF6, IRGQ, IRS1, ISCA1, ISG20L2, ISOC1, ISY1-RAB43, ITFG2, ITGA1, ITGA3, ITGAV, ITGB1BP1, ITIH2, ITM2C, ITPA, ITPKB, ITPR1, ITPR2, ITPRID2, ITPRIPL2, IVNS1ABP, JADE1, JAGN1, JKAMP, JMJD6, JOSD2, JPT1, JTB, KANK1, KANK2, KANSL3, KARS1, KAT14, KATNA1, KBTBD4, KCMF1, KCNN4, KCTD1, KCTD10, KCTD11, KCTD5, KDELR1, KDM2A, KDM2B, KDM5B, KDM6B, KEAP1, KHDC4, KIAA0930, KIAA1217, KIAA1549, KIDINS220, KIF20A, KIF21A, KIF23, KIF5B, KIFC1, KIN, KITLG, KIZ, KLC1, KLC2, KLF13, KLHDC4, KLHL12, KLHL18, KLHL25, KLHL42, KMT2A, KMT2B, KMT2D, KMT5B, KNOP1, KPNA4, KPTN, KREMEN1, KRI1, KRT19, KRT7, KRT8, LAD1, LAMB1, LAMC1, LAMC2, LANCL1, LARGE2, LARP1, LARP7, LARS1, LBR, LCMT1, LDAF1, LDHB, LDHD, LDLR, LDLRAD4, LEPROTL1, LETMD1, LGALS3BP, LGALS9B, LGI4, LGR6, LIG1, LIMCH1, LIPA, LLGL1, LLGL2, LMAN1, LMAN2L, LMBRD1, LMBRD2, LMOD1, LMX1B, LONP1, LPIN1, LRATD1, LRBA, LRFN4, LRP10, LRP4, LRP5, LRP6, LRPPRC, LRRC57, LRRC71, LRRC8A, LRRC8D, LSM12, LSM14A, LSM6, LTN1, LUC7L, LY6E, LYPLAL1, LZTS2, MACROD1, MACROH2A1, MAD2L1BP, MADD, MAGOHB, MAN1A2, MAN2A1, MAN2B1, MAN2C1, MANBA, MANSC1, MAP2, MAP2K3, MAP2K7, MAP3K11, MAP3K12, MAP3K5, MAP4, MAP4K2, MAP4K4, MAP7, MAPDA, MAPK13, MAPK14, MAPK8IP3, MAPKAP1, MARF1, MARK2, MARK3, MAT2B, MAX, MBD6, MBNL2, MBOAT2, MBTD1, MCC, MCCC1, MCEE, MCFD2, MCM2, MCM5, MCRIP2, MDC1, MDFI, MDFIC, MDH2, MDM2, ME1, MED1, MED13L, MED19, MED21, MEF2A, MEN1, MET, METAP1, METTL13, METTL14, METTL16, METTL17, METTL21A, METTL25B, METTL5, MFAP4, MFN1, MFRP, MFSD6, MGA, MGARP, MGAT4A, MGME1, MGP, MGRN1, MGST1, MIA3, MICAL3, MIGA1, MIMS2, MIPEP, MIS18A, MISO1, MLEC, MLKL, MLLT1, MLPH, MLST8, MLXIP, MMADHC, MME, MMP14, MMS19, MMUT, MNT, MOB1B, MOCS2, MON2, MPEG1, MPG, MPHOSPH10, MPLKIP, MPPE1, MPZL1, MRC2, MRI1, MRPL11, MRPL14, MRPL21, MRPL3, MRPL30, MRPL39, MRPL46, MRPL47, MRPL49, MRPL52, MRPS11, MRPS14, MRPS24, MRPS25, MRPS26, MRPS34, MRRF, MS4A6A, MSH2, MSH3, MSI2, MSMO1, MSRB1, MTA1, MTA2, MTCH1, MTF2, MTFR1, MTG1, MTHFD1, MTHFS, MTIF3, MTMR14, MTMR3, MTMR6, MTREX, MTRFR, MTX1, MUS81, MVK, MXD4, MYG1, MYH14, MYL12A, MYL12B, MYO10, MYO1B, MYO1C, MYO5B, N4BP2L2, NAA25, NAA30, NAA40, NAA60, NAB1, NADSYN1, NAF1, NAGA, NAGPA, NAPA, NARS1, NAT10, NAT9, NATD1, NBEA, NBEAL2, NCAPG2, NCAPH, NCK1, NCK2, NCKAP1, NCKAP5L, NCOA3, NCOA7, NCOR2, NCSTN, NDC80, NDEL1, NDFIP2, NDRG1, NDST1, NDUFA11, NDUFA6, NDUFA7, NDUFAF8, NDUFB7, NDUFB8, NDUFS2, NDUFS4, NDUFS8, NDUFV1, NDUFV3, NECTIN1, NECTIN2, NECTIN4, NEDD4L, NEK6, NELFA, NEO1, NEURL4, NF1, NF2, NFE2L1, NFE2L2, NFE2L3, NFKB1, NFKB2, NFKBIB, NFKBIL1, NFYA, NHERF1, NHERF2, NHSL1, NINJ1, NIPSNAP1, NIPSNAP2, NIT1, NLRX1, NME1, NME2, NME3, NME6, NME7, NMI, NOAZFP, NOP14, NOP53, NOP56, NOP58, NOTCH2, NOTCH3, NOTCH4, NPC1, NPM1, NPRL3, NQO2, NR1D1, NR1H2, NR2C2, NR3C1, NRP1, NSA2, NSD2, NSMCE1, NSMCE2, NSMF, NT5C, NT5DC3, NT5E, NTMT1, NTN1, NTN4, NUCB1, NUCLEOLIN, NUDCD1, NUDCD3, NUDT19, NUDT22, NUDT4, NUDT8, NUDT9, NUF2, NUP133, NUP155, NUP205, NUP37, NUP50, NUP88, NUSAP1, NVL, OAF, OARD1, OAS1, ODC1, OGA, OGDH, OGFOD2, OGFRL1, OGG1, OPA3, ORAI3, ORC6, OS9, OSBP, OSBPL5, OSTC, OSTF1, OTUD4, OTUD7B, OTULIN, OVCA2, OXR1, P2RX4, P2RX7, P3H4, PACS1, PACS2, PACSIN2, PAF1, PAFAH1B1, PAK4, PALMD, PALS1, PAN2, PAOX, PARD3, PARN, PARVA, PAXBP1, PBX1, PBX2, PC, PCBP4, PCCA, PCCB, PCDHGC3, PCED1A, PCF11, PCGF3, PCK2, PCLAF, PCNP, PCYOX1, PDCD11, PDCD7, PDE4DIP, PDGFC, PDHB, PDIA6, PDLIM5, PDLIM7, PDPK1, PDS5A, PDZK1, PDZRN3, PEA15, PEBP1, PELI2, PELO, PELP1, PEPD, PER1, PERP, PEX11A, PEX16, PEX19, PFDN5, PFDN6, PGAM1, PGAM5, PGAP3, PGLYRP1, PGM3, PGS1, PHF2, PHF3, PHGDH, PHKB, PHLDA3, PHLDB1, PHTF1, PHYH, PI16, PI4K2B, PICALM, PIEZO1, PIGC, PIGF, PIGH, PIGP, PIGQ, PIGY, PIH1D1, PIK3C2A, PIK3C3, PIK3CA, PIK3CG, PIM1, PIM3, PIP4K2C, PIP5K1B, PITPNA, PITPNM1, PKD1, PKD2, PKMYT1, PKN1, PLA2G12A, PLA2G4A, PLA2G7, PLAU, PLCB3, PLD4, PLEK2, PLEKHA5, PLEKHA7, PLEKHG2, PLEKHG3, PLEKHH1, PLEKHH3, PLEKHM1, PLEKHO2, PLET1, PLK2, PLOD2, PLPPR4, PLSCR1, PLSCR3, PLXNB1, PLXNB2, PLXND1, PML, PNN, PNO1, PNPLA6, PNPLA8, POGK, POGLUT2, POLA2, POLD1, POLD2, POLDIP2, POLI, POLL, POLM, POLR1B, POLR1D, POLR1G, POLR2G, POLR2I, POLR3F, POLR3GL, POP5, POSTN, PPAN, PPFIBP1, PPHLN1, PPIB, PPIL1, PPIL4, PPIP5K1, PPL, PPM1H, PPM1M, PPP1R10, PPP1R11, PPP1R13B, PPP1R13L, PPP1R18, PPP1R21, PPP1R9B, PPP2R1A, PPP2R1B, PPP2R2C, PPP2R3A, PPP2R5B, PPP2R5E, PPP3R1, PPP4R3A, PPP5C, PPP6R3, PPRC1, PRCC, PRCP, PRDX2, PRICKLE2, PRIM2, PRKAB1, PRKAB2, PRKACA, PRKACB, PRKAR2B, PRKCA, PRKCSH, PRLR, PRMT2IP, PRMT9, PRPF19, PRPF38B, PRPF39, PRPF8, PRR12, PRR3, PRR5, PRRC1, PRRC2A, PRRC2C, PRRG2, PRRG4, PRSS12, PRSS35, PSMA2, PSMA3, PSMB8, PSMB9, PSMC3, PSMD1, PSMD11, PSMD9, PSME1, PSME4, PSMG2, PSPH, PSTPIP1, PTCH1, PTGER1, PTOV1, PTP4A1, PTPA, PTPMT1, PTPN11, PTPN13, PTPN21, PTPN9, PTPRA, PTPRG, PTPRJ, PTPRK, PTPRS, PTS, PTTG1, PURB, PXDN, PXK, PXMP4, PXN, PYCR1, PYROXD1, QPCTL, QTGAL, QTRT1, R3HCC1L, RAB11FIP3, RAB11FIP4, RAB13, RAB17, RAB1A, RAB1B, RAB35, RAB3D, RAB43, RAB4A, RAB8B, RABEP1, RABEP2, RABGAP1L, RABL2A, RACGAP1, RAD1, RAD23A, RAD51, RAI1, RAI14, RALA, RAN, RANGAP1, RAPH1, RASGRP4, RASL11B, RASL12, RASSF10, RASSF3, RASSF4, RASSF8, RBBP6, RBFA, RBM14, RBM18, RBM22, RBM26, RBM39, RBM4, RBM42, RBM43, RBM45, RBM47, RBM7, RC3H1, RC3H2, RCC1L, RCN1, RCN3, RDX, RECQL, REEP3, REEP4, REEP5, RELL1, REM2, RFC2, RFC3, RFC5, RFK, RFX1, RGL2, RGMA, RGS11, RGS12, RGS19, RGS20, RGS5, RHBDD2, RHBDD3, RHBDF1, RHOB, RHOD, RHOJ, RHOQ, RICTOR, RIF1, RILPL1, RIMOC1, RIN2, RING1, RIOK3, RIPK1, RIT1, RMDN3, RMND1, RNASE4, RNASEH1, RNASEH2A, RND3, RNF10, RNF114, RNF13, RNF135, RNF14, RNF145, RNF146, RNF187, RNF213, RNF26, RNF31, RNF34, RNF4, RNF5, RNF6, RNF8, RNMT, RNPEP, RNPS1, ROCK2, RPA3, RPAIN, RPAP1, RPAP2, RPE, RPGRIP1, RPL15, RPL21, RPL26, RPLP0, RPP14, RPP21, RPS18, RPS25, RPS27L, RPS6KA4, RPUSD1, RRAS2, RRM2, RRP15, RRP9, RTF1, RTF2, RTN1, RTN3, RTN4, RTRAF, RUNX1, RUSF1, RXRB, RYBP, S100A1, S100A10, S100A13, S100A16, SAC3D1, SAFB, SAFB2, SAMD1, SAMD14, SAP130, SAP30L, SARAF, SART1, SASH1, SATB1, SBF2, SBK1, SCAF4, SCAMP3, SCAP, SCD, SCLY, SCN1B, SCOC, SCPEP1, SCYL1, SDC4, SDHAF1, SDHAF2, SDHC, SEC11C, SEC14L1, SEC14L2, SEC23B, SEC24B, SEC24C, SEC24D, SECISBP2L, SEL1L, SELENOF, SELENOH, SEMA3B, SEMA3D, SEMA4A, SEMA4G, SERP1, SERPINA3, SERPINE2, SERPINF1, SERTAD2, SERTAD4, SESTD1, SETD3, SETD5, SF3B1, SF3B5, SFI1, SFSWAP, SFT2D2, SFXN1, SGPP1, SH2B1, SH2B3, SH3BP2, SH3BP4, SH3PXD2A, SHC4, SHF, SHISA4, SHISA5, SHMT1, SIAE, SIAH2, SIDT2, SIN3A, SIPA1L3, SIRAL2, SIRPA, SIRT2, SIVA1, SIX5, SLAIN1, SLAMF9, SLC15A4, SLC22A23, SLC25A12, SLC25A17, SLC25A23, SLC25A45, SLC26A2, SLC28A3, SLC29A1, SLC30A9, SLC35A3, SLC35A5, SLC35B3, SLC35B4, SLC35C1, SLC35H1, SLC37A3, SLC38A10, SLC38A7, SLC39A10, SLC39A13, SLC39A9, SLC40A1, SLC43A2, SLC43A3, SLC44A2, SLC44A3, SLC4A4, SLC5A2, SLC5A3, SLC66A2, SLC68A1, SLC71A1, SLC75A1, SLC7A1, SLC7A5, SLC8B1, SLC9A8, SLCO1A2, SLIRP, SLPI, SLU7, SMAD1, SMAD2, SMAD3, SMAD5, SMAD7, SMAGP, SMARCA2, SMARCA4, SMARCC1, SMC4, SMC6, SMCR8, SMDT1, SMG1, SMG6, SMG7, SMIM10L1, SMOC1, SMPD1, SNAP47, SNAPC1, SNAPIN, SNF8, SNRNP200, SNRPA1, SNTA1, SNW1, SNX1, SNX13, SNX14, SNX15, SNX18, SNX2, SNX22, SNX27, SNX6, SOCS2, SOCS3, SOCS5, SOCS6, SOD1, SOD3, SON, SORCS2, SORT1, SOX10, SOX13, SOX5, SOX9, SP1, SP2, SPAG9, SPARC, SPARCL1, SPATA13, SPATA2, SPC24, SPC25, SPCS3, SPECC1, SPG21, SPG7, SPHK2, SPINDOC, SPINT1, SPIRE1, SPON1, SPP1, SPPL2A, SPPL3, SPR, SPRING1, SPRY2, SPTB, SPTBN1, SPTBN2, SPTLC2, SRA1, SRBD1, SRD5A3, SREBF1, SREBF2, SRP68, SRP9, SRPRB, SRSF6, SSR2, SSR3, SSRP1, SSX2IP, ST13, ST6GALNAC2, ST6GALNAC6, STAC2, STAG1, STAT2, STAT6, STC2, STEAP3, STIP1, STK24, STK32B, STK35, STOML1, STRAP, STRBP, STRIP1, STT3B, STX18, STXBP5, STXBP6, SUCO, SUDS3, SUFU, SULF2, SUMF1, SUMF2, SUPT16H, SUPT3H, SYCE2, SYMPK, SYN3, SYNE2, SYNE4, SYNGR2, SYNJ2, SYPL1, TAB2, TADA1, TAF1B, TAF2, TAF5L, TAF8, TAGLN2, TAP1, TAP2, TAPBP, TARS1, TARS3, TBC1D15, TBC1D17, TBC1D22A, TBC1D22B, TBC1D23, TBC1D2B, TBC1D30, TBCB, TBCC, TBCD, TBCE, TCAF1, TCF19, TCF25, TCF7L2, TCIRG1, TCOF1, TCP1, TEAD1, TECPR1, TECR, TEDC1, TEF, TEPSIN, TERF2IP, TESC, TEX30, TEX52, TF, TFAP2C, TFEB, TGFA, TGFBR3, THBS2, THG1L, THOC3, THOC5, THUMPD3, THY1, THYN1, TIA1, TIAM2, TICAM1, TIMCC, TIMM10, TIMM17A, TIMM29, TIMM44, TIMM8B, TIMM9, TIMP3, TIPIN, TIPRL, TJAP1, TJP2, TLR2, TM2D3, TM7SF3, TM9SF4, TMBIM6, TMC6, TMED3, TMED4, TMED5, TMEM102, TMEM106B, TMEM109, TMEM126B, TMEM127, TMEM128, TMEM131, TMEM138, TMEM161B, TMEM168, TMEM175, TMEM184A, TMEM184C, TMEM205, TMEM218, TMEM229B, TMEM242, TMEM33, TMEM40, TMEM63B, TMEM87A, TMEM87B, TMEM97, TMTC2, TMTC3, TMTC4, TMUB2, TMX2, TNFAIP1, TNFRSF12A, TNFRSF19, TNFRSF21, TNIK, TNIP2, TNKS, TNKS2, TNNI2, TNPO2, TNRC6A, TNRC6C, TNS3, TOB2, TOGARAM1, TOM1L1, TOM1L2, TOP2A, TOPBP1, TP53I11, TPD52, TPD52L1, TPK1, TPM3, TPR, TPRA1, TPRKB, TRAF6, TRAK2, TRAPPC11, TRAPPC12, TRAPPC2L, TRAPPC4, TRAPPC6B, TRAPPC8, TRAPPC9, TREM2, TREX1, TRIAP1, TRIB1, TRIB2, TRIM11, TRIM17, TRIM2, TRIM25, TRIM26, TRIM3, TRIM33, TRIM39, TRIM44, TRIM46, TRIM59, TRIP4, TRMT10C, TRMT1L, TRMT5, TRMT61A, TRNT1, TRPC4AP, TRPM4, TRPS1, TRRAP, TSC2, TSC22D1, TSEN54, TSLIG3C, TSNAX, TSPAN5, TSPAN8, TSPAN9, TSSC4, TTC13, TTC17, TTC23, TTC3, TTC38, TTC7A, TTC8, TTC9C, TTK, TTL, TUBA1A, TUBA1C, TUBB, TUBB6, TUBGCP2, TUFM, TUFT1, TULP3, TULP4, TUT7, TVP23B, TWF1, TXNDC9, TXNIP, TYK2, TYRO3, TYROBP, UAP1, UBAC2, UBALD2, UBE2D2, UBE2D3, UBE2L6, UBE2O, UBE2Z, UBE3B, UBL3, UBL7, UBLCP1, UBR2, UBR3, UBR5, UBTF, UCK2, UFC1, UGGT1, UGP2, UGT8, UHMK1, UIMC1, UNC119B, UNC5CL, UNC93B1, UNG, UNK, UPF3A, UQCC1, URB2, URGCP, USF1, USP12, USP15, USP16, USP21, USP22, USP3, USP33, USP36, USP38, USP40, USP54, UTRN, VAMP4, VARS1, VARS2, VASN, VCAN, VCF1, VCL, VEGFA, VIPAS39, VLDLR, VMAC, VPS13A, VPS16, VPS26B, VPS26C, VPS33A, VPS35, VPS35L, VPS37B, VPS37C, VPS39, VPS45, VPS52, VPS54, VPS9D1, VRK3, VSIG10, VTI1B, VWA5A, WASHC3, WBP11, WBP1L, WDFY3, WDR1, WDR3, WDR36, WDR4, WDR46, WDR55, WDR59, WDR75, WDR83OS, WNK2, WNT5B, WSB2, WWC1, WWTR1, XBP1, XPNPEP1, XPO5, XPO7, XRCC4, XYLT2, YBX3, YIPF2, YIPF3, YKT6, YPEL3, YTHDF1, YWHAE, YWHAQ, ZBTB10, ZBTB18, ZBTB22, ZBTB43, ZC2HC1A, ZC3H11A, ZC3H14, ZC3H7B, ZC3HAV1, ZCCHC8, ZDHHC24, ZDHHC5, ZFAND5, ZFP1, ZFPL1, ZFYVE19, ZFYVE21, ZKSCAN5, ZMAT2, ZMAT3, ZMIZ2, ZNF106, ZNF146, ZNF22, ZNF260, ZNF274, ZNF276, ZNF277, ZNF317, ZNF32, ZNF326, ZNF346, ZNF385B, ZNF414, ZNF426, ZNF469, ZNF496, ZNF503, ZNF507, ZNF519, ZNF609, ZNF644, ZNF646, ZNF655, ZNF664, ZNF704, ZNF706, ZNF790, ZNHIT2, ZNRD2, ZNRF1, ZRANB1, ZSWIM4, ZSWIM8, ZZZ3
